Paper: PMC7859200
Source: Rummagene, which extracts columns of genes from supplementary tables. Genes are given as human symbols even where the study used another organism, and not in the table's order.

Column: 42003_2020_Article_1575.nxml--Gene
Caption: We performed a meta-analysis of four iron-related biomarkers: ferritin (N = **2**)  Novel ferritin-associated variants found in the meta-analysis of Icelandic, UK, and Danish data, excluding variants that also associate with other iron homeostasis biomarkers (iron, TIBC, and TSAT)WNT4VANGL1aIARS2aGCKRWDR43aFN1aSTAB1aRYKaVEGFANOD1aRP1L1SLC25A37TRIB1B4GALT1HK1THFNBP4MS4A7aSLC11A2EGLN3DPP8AXIN1ZNF500ASGR1GLP2RaOTOP3aFUT6ELLFUT2aFTLMAFB
Genes (20): RP1L1, AXIN1, VEGFA, ZNF500, MAFB, ELL, FTL, GCKR, SLC11A2, DPP8, SLC25A37, B4GALT1, TH, TRIB1, FUT6, FNBP4, EGLN3, ASGR1, HK1, WNT4

Column: 42003_2020_1575_MOESM4_ESM.xlsx-Supplementary_Data_2-Unnamed_6
Caption: We performed a meta-analysis of four iron-related biomarkers: ferritin (N = 246,**1**)  Supplementary Data
Genes (56): HAMP, ASGR1, FADS1, GLP2R, HGFAC, MTMR4, OTOP3, TH, RYK, TFRC, F5, SLC40A1, ZNF500, EGLN3, VANGL1, IL6R, TRIB1, ABO, MYB, GCKR, IARS2, ERFE, DPP8, SLC11A2, FNBP4, FTL, STAB1, RRBP1, NAT2, AXIN1, ELL, HFE, TF, LEPR, ABCA5, TFR2, LRIG1, HK1, TMPRSS6, SERPINA1, FN1, DUOX2, SLC25A37, FUT2, B4GALT1, RAB6B, PRRG2, IKZF1, VEGFA, MAFB, WNT4, FUT6, NOD1, MS4A7, WDR43, RP1L1

Column: 42003_2020_1575_MOESM4_ESM.xlsx-Supplementary_Data_2-Unnamed_7
Caption: We performed a meta-analysis of four iron-related biomarkers: ferritin (N = 246,**1**)  Supplementary Data
Genes (56): SLC11A2, GCKR, ELL, ZNF500, FNBP4, DUOX2, IKZF1, GLP2R, F5, IARS2, HFE, MS4A7, TF, WNT4, RYK, SLC40A1, TH, SLC24A1, FFAR2, RNF43, ABO, HBS1L, TFRC, ABCA5, B4GALT1, WDR43, RRBP1, STAB1, SERPINA1, CGB8, LRIG1, IL6R, TMPRSS6, FUT2, GNL3, HK1, EGLN3, RP1L1, NOD1, SLC25A37, LEPR, ASGR1, NAT2, VANGL1, ERFE, OTOP3, TRIB1, VEGFA, PRRG2, TFR2, FN1, HGFAC, AXIN1, FADS1, MAFB, FUT6

Column: 42003_2020_1575_MOESM4_ESM.xlsx-Supplementary_Data_3-Unnamed_9
Caption: We performed a meta-analysis of four iron-related biomarkers: ferritin (N = 246,**1**)  Supplementary Data
Genes (657): SLC16A13, TOPBP1, PCYT1A, PPP4R4, DDC, LHB, TMEM258, CD81, CIMIP4, SLC17A2, CYTH2, MAFB, DOK7, PDE4C, POLH, SUPV3L1, IL2RB, NKX2-6, TLR9, CFAP141, NPRL3, NUP160, H2BC5, CRHR2, H1-6, ASGR2, FCGRT, SLC16A5, PRMT1, H4C5, FIRRM, NDUFA11, MEGF11, SERPINA2, SFMBT1, RPS11, H3C3, H4C7, SYT7, USP43, UCN, DHRS7C, SPEM1, H2BC9, FUT6, ITIH1, NYAP1, NRBP1, DPP8, CAD, IKZF1, ACTL6B, H2BC3, SERPINA6, RPL7A, PTH2, SUPT4H1, ASGR1, RPL18, MPG, FUT1, PPFIA3, DNAAF8, LSR, DBP, RSPH9, SELL, ERFE, BCL6B, PARP16, NHLRC4, GFY, KCTD17, UBXN7, RNF43, SLC6A16, TDRD10, SMIM22, GAS7, C19orf73, PTPMT1, MAMSTR, VMAC, UPK1A, NAT9, H1-2, TRIM38, ZNF644, C16orf96, FNBP4, FIGNL1, MYB, WNT4, MAP2K6, GRWD1, NRTN, FADS2, MADD, H3C1, DENND4A, LIN7B, ENTPD4, CA11, CFAP52, XPO5, SELE, RBM42, CATSPERD, SERPINA1, SUMO2, HSF5, RANBP3, HAX1, LEPROT, SCAF1, SPATA31H1, ELL, PRR22, MOSPD3, NUDT16L1, H4C8, FUZ, SERPINA10, PPP1R15A, ISYNA1, DNAJC5G, DUOX2, TMEM147, STAB1, HSD11B1L, SURF1, HID1, EPRS1, RAB11A, HIGD1C, GLP2R, SLC2A4, TWF2, NEUROG3, FNDC4, LRCH4, GPR42, DNAJA1, OTOP2, DKKL1, HFE, INS, SERPINA5, H3C8, SPCS1, MUSTN1, NFX1, CHMP5, POC1A, SACK1E, MAD2L1BP, DNAJC6, FLT3LG, BCL2L12, PIH1D1, OBP2B, MGRN1, FUT5, IGDCC4, DUOXA1, EPX, DIP2B, ZBTB32, HAMP, PRSS55, SLC17A1, ABHD1, KRTCAP3, INTS14, KXD1, RYK, ACHE, NME7, RRBP1, MKS1, FTH1, CGB3, H1-1, PLB1, SLC5A6, FADS6, SOX7, GRB10, CDC42, LUC7L, RAC2, GTF3C5, SLC17A7, SLC30A3, CYTH4, POU6F1, PDE4B, SPINK4, KBTBD4, DLG4, CDIP1, ZAN, NCF4, GNB2, AHI1, SAP25, MTCH2, H2BC1, ROGDI, MTMR4, UQCC5, GABARAP, UBE2Q1, CCDC124, PRR30, ABO, H3C2, TSPOAP1, ATP4A, IFT172, BTN3A2, CGB5, SLC17A3, SSBP4, OTOP3, ADAMTS13, NME4, ANKAR, DUOXA2, H3C4, METTL18, IQCN, CLPX, VPS26A, SCGB1D4, VEGFA, DVL2, UBE2F, B4GALT1, R3HCC1, HBQ1, PPP1R35, ZNF513, PPP1CB, LTAP1, CCDC181, KCNQ1, FAM234A, LMTK3, DUS3L, VANGL1, NEURL4, RAB3IL1, XKR6, ALDH16A1, RAB37, ABCA8, SMU1, MED25, PLEKHA4, HBZ, H4C6, TNK2, MS4A12, ZBTB40, TERB2, NT5C, PPM1M, BAG1, SURF6, HBA1, ITIH4, ATIC, CACFD1, RPL13A, AGFG2, RAB3GAP2, GLT8D1, MPV17, SNRNP70, FKBP8, H2AC4, CLDN7, CD37, SNX17, FBXO24, NEK4, ZCWPW1, PILRA, TSPAN32, HAUS5, CPT1C, FDXR, PREB, HRC, PHF7, PVALB, POP7, KCNN3, NHERF1, RPL36, H4C4, TFCP2, MPST, ACAP1, PRR12, ALAS1, PINX1, FADS1, NISCH, UFSP1, FAM187B, NOD1, HBA2, CD22, MS4A1, BFSP1, CHRNB2, SLC28A2, EGLN3, SERPINA9, TM4SF19, SLCO2A1, TFR2, STIMATE-MUSTN1, LRPAP1, RAPSN, SPMIP7, SUPT7L, FTL, SERPINA4, GLYCTK, FFAR2, REXO4, CTDNEP1, ITIH3, RAB11FIP3, SPHK2, HTT, LETMD1, DECR2, LEPR, ABCA6, ZNRF2, C11orf21, MS4A13, H4C3, EPHB4, GTPBP2, TMPRSS6, FFAR3, TOGARAM2, RCVRN, ATP8B2, DAGLA, PSD3, H2AC7, NTN5, IFI30, NAT2, CELF1, ARHGDIG, NOSIP, CCDC121, CRLF1, ZNF512, MEPCE, LDB3, JUND, GPS2, IFT54, TMT1A, C1QTNF4, RP1L1, H4C2, COX6B1, LPO, ZNF500, TACR2, FADS3, DYNLT2B, SLC51A, MRPL23, F5, CASQ2, GNL3, WDR43, USF2, KCNA7, SURF4, PCSK2, PHF23, GIGYF1, RGS11, TF, TMPRSS12, BACC1, ANKS3, PMS1, SLC30A10, SLC11A2, YBX2, NHLH2, RAB3A, SLC17A4, SRRT, SSTR3, GPN1, PER2, DMKN, EIF5A, LRRC25, PLSCR3, IRF3, BTN2A2, ARMC7, BAX, IL6R, LRIG1, SRGN, RNASEK, MRPL28, PIGQ, KLHL30, BEST1, H1-4, UBA52, ABCA10, ATF1, MSANTD1, PGPEP1, TRPM4, HSD17B14, ASNSD1, GDF15, MED22, NKX3-1, TSKS, IARS2, TSPAN15, ADM5, SORD, SLC38A12, AGBL2, TRPM5, GAPDHS, ADAR, WDR75, AMOTL2, GTF3C2, TNK1, H3C7, HGFAC, ACADVL, SHF, KCTD11, FUT2, MYMK, SPACA4, FAM180B, CDV3, LSM4, CILP, HFM1, WDR82, MYRF, CAPS, RALGDS, SURF2, GRIN2C, PTPRJ, BLZF1, TNNC1, H3C6, HBS1L, PDIA2, TSSC4, PPL, SERPINA11, MS4A7, TST, KASH5, IZUMO1, SLC25A37, H2AC8, ILKAP, FGF21, SLC39A13, H4C1, REX1BD, CARMIL1, PPM1G, BCAT2, C8orf74, CGB7, CAPN15, BPNT1, IGF2, CRTC1, MS4A5, SPEM2, PTOV1, SEC14L5, NAT1, ELP5, TPM3, RUVBL2, INS-IGF2, GSG1L2, SULT2B1, SRPRB, TSC22D4, SLC40A1, TRIM54, PGAP6, HMOX2, HK1, SEMA3G, DSTN, PCOLCE, SPDYA, APTX, DNAH1, OSGEPL1, UBALD1, PRRG2, CSRNP2, ORMDL1, MAG, RCN3, SLC16A11, HACD3, TH, EIF2B4, MS4A4E, KCTD2, PRR35, MPV17L2, RRAS, ETV2, SELP, ABCA9, FFAR1, CLEC10A, SLC19A2, NTF4, MYBPC3, PBRM1, IGDCC3, SCGN, CEP63, ALDH8A1, TMEM95, SERPINA12, AP2A1, TRIB1, CGB8, RHBDF1, ANAPC13, SERPINA3, CSF2RB, MUC4, SLC12A9, ATRAID, NUCB1, CD300LF, FN1, CGB2, TFRC, KCNJ14, TULP2, SLC2A6, MPO, STKLD1, KLHL26, FEN1, NPAS3, CELA3A, RGS12, ASB1, KRTDAP, H2AC1, JPT1, SPI1, ABCA5, TCF23, HBM, C1QTNF6, ZDHHC19, GBGT1, PCARE, AXIN1, UBN1, STIMATE, RASIP1, TRMT61B, TRIP6, SLC24A1, SAFB2, CDR2L, SAFB, RAMP1, NLGN2, ATP5PD, UBAP2L, PIK3R2, DHDH, CGB1, CLIP4, MS4A6E, HKDC1, SLC25A26, MS4A4A, HES6, SLC4A1AP, MS4A14, NT5DC2, MRPL33, TEAD2, AQP10, RFX2, GLYR1, GCKR, EPO, H1-3, USH1G, ESPNL, ALOX12, PSMC3, NDUFS3, FUT3, TEX14, CELA3B, GGCT, SBSN, ASCL2, TMEM59L, MRPS18A, CEL, RAB6B, LONP1, BAP1, ALK, NSMCE2, MS4A6A, TMEM256, SPACDR, SCLY, GYS1, MRPL58, BANF2, SHE, H2AC6, DUOX1, ASDURF, MICOS13, LOXL2

Column: 42003_2020_1575_MOESM4_ESM.xlsx-Supplementary_Data_6-Unnamed_6; 42003_2020_1575_MOESM4_ESM.xlsx-Supplementary_Data_8-Unnamed_6
Caption: We performed a meta-analysis of four iron-related biomarkers: ferritin (N = 246,**1**)  Supplementary Data
Genes (57): WNT4, SLC11A2, SLC25A37, GLP2R, TMPRSS6, FUT2, MAFB, FTL, HFE, VWF, ZNF500, HGFAC, MYB, IARS2, ZNF644, TFRC, IKZF1, ABCA5, DUOX2, TFR2, TF, LEPR, STAB1, ERFE, ELL, TRIB1, MS4A7, SERPINA1, HK1, IL6R, NOSIP, B4GALT1, RYK, NOD1, FUT6, FADS1, F5, VEGFA, GCKR, VANGL1, FN1, MTMR4, WDR43, HAMP, SLC40A1, SLC24A1, FNBP4, LRIG1, OTOP3, ASGR1, NAT2, EGLN3, TH, AXIN1, RAB6B, ABO, RRBP1

Column: 42003_2020_1575_MOESM4_ESM.xlsx-Supplementary_Data_7-Unnamed_6
Caption: We performed a meta-analysis of four iron-related biomarkers: ferritin (N = 246,**1**)  Supplementary Data
Genes (58): RYK, OTOP3, FNBP4, FADS1, DPP8, ZNF500, AXIN1, MS4A7, FN1, FUT6, GCKR, ASGR1, SLC11A2, DUOX2, HAMP, IKZF1, LEPR, RP1L1, MYB, VEGFA, IL6R, HFE, TFR2, HK1, LRIG1, NOD1, B4GALT1, GLP2R, STAB1, ABO, FUT2, VWF, SLC25A37, SERPINA1, TMPRSS6, ELL, PRRG2, TFRC, WDR43, NAT2, RAB6B, WNT4, HGFAC, TH, ZNF644, VANGL1, F5, MTMR4, RRBP1, MAFB, TRIB1, IARS2, TF, SLC40A1, ABCA5, FTL, ERFE, EGLN3

Column: 42003_2020_1575_MOESM4_ESM.xlsx-Supplementary_Data_9-Unnamed_1
Caption: We performed a meta-analysis of four iron-related biomarkers: ferritin (N = 246,**1**)  Supplementary Data
Genes (29): GLP2R, ASGR1, MYB, LEPR, MS4A7, FUT6, IL6R, RRBP1, TFR2, ABO, HFE, FNBP4, TH, HGFAC, SLC25A37, MTMR4, TRIB1, FADS1, DUOX2, IKZF1, GCKR, FN1, NAT2, TMPRSS6, FUT2, SERPINA1, B4GALT1, STAB1, ABCA5

Column: 42003_2020_1575_MOESM4_ESM.xlsx-Supplementary_Data_9-Unnamed_16
Caption: We performed a meta-analysis of four iron-related biomarkers: ferritin (N = 246,**1**)  Supplementary Data
Genes (664): HPGDS, CPN2, SAA1, ITIH5, NLGN2, PRSS27, PTPRD, MANSC1, PLOD2, KERA, BCHE, H6PD, AMY1A, ATF6B, IGLON5, EPOR, EPHA4, ROBO2, LECT2, AOC1, FOLR2, C1QTNF3, FCRL1, TINAGL1, SORCS1, KRT5, SIGLEC12, LEPR, SPINT1, MDGA1, REG3A, CADM2, FSTL1, CRIPTO, CDH1, SLIT3, UCHL1, ATF6, CPOX, FAM20A, CTSL, ATRN, COL9A1, C1orf162, NCF2, L1CAM, NRXN3, TMEM132B, AXL, TBCA, NPTX2, CA6, LYPD3, SEMA7A, BATF, CCDC80, CXCL12, MID2, AKR1C3, A2ML1, ENPP5, TP53, CPB2, RAET1G, MDGA2, STX2, PKLR, ERO1B, KLB, ADAM23, VWF, NMB, CHST9, PRLH, ENPP2, SEMA4C, SPINK2, SLITRK1, GDF10, IGF2R, CHST11, ARF4, ENTPD1, PLA2G7, EHMT2, CHST15, FGFBP3, TFRC, ADAMTS5, APOL1, MAP4K3, CSF2RA, GLTPD2, TAPBPL, ANTXR2, TIMD4, C1QTNF5, CRNN, QSOX2, IL15RA, RPSA, KREMEN1, FRZB, CNTN5, PNLIPRP2, PLEKHA4, AMN, CLU, MDM2, RGMB, SLITRK5, F8, PANK3, CD79A, CSF2RB, CCL22, POSTN, LAMC2, RGS1, GAS6, NFASC, GAS1, RGMA, CD93, NRP2, KNG1, BHMT2, ARL15, FCRL3, APOA5, CD68, ECM1, MAGEB10, GALK1, ICAM5, HPGD, LILRA5, CBLN4, SIGLEC14, ERN1, CGREF1, CNTN2, PGLYRP2, GFRA2, THSD7A, CSF1, TFF2, HSD17B8, KAZALD1, MXRA8, MMP19, GCK, LRRC15, CD7, EFEMP1, RSPO2, ICAM2, REG1B, IGSF3, NRXN1, OLFM1, SERPIND1, F11, NOTUM, VNN2, SEMA3C, F9, FLRT2, TIMP2, MRAP2, DSG2, PHGDH, LRPAP1, HS6ST2, CCL25, LCN1, APOC3, SELPLG, TLR5, IGFBP3, PAFAH1B3, MGP, COLGALT1, SFTA2, MAGEA3, ADAMTSL2, ADIPOQ, FGF19, MFAP4, TNFSF8, PRNP, EPHB2, OLFML3, PITPNA, VSIR, FDCSP, KIT, EPYC, PLG, LRP11, SSR1, LILRB2, LRIG3, CST2, SERPING1, JAG1, NAGPA, IL15, SFRP4, LRRC4C, WIF1, LUM, ACP5, SMS, C1GALT1C1, CSMD2, NDST1, GOLM2, ITIH3, NTM, LMAN2, VOPP1, CST1, ITIH1, IL6ST, S100A13, RFESD, ASPN, GUSB, ADAM10, CA1, PDGFRL, MMP3, COL6A1, ADAMTSL1, IL22RA2, ALPI, KIR3DL3, GNPTG, JPT1, PCLAF, TGM2, IL2, CAPN2, GALE, VASN, BLVRB, NR1H2, SEMA5A, APOE, RBP4, HJV, ALDH5A1, GALNT10, RCN3, NBL1, FAM177A1, SNAP25, SPON1, KIR3DL1, CLEC11A, AGT, NXPH3, FASLG, TNFRSF11B, SIGLEC8, APOA1, KRT19, TDO2, SECTM1, COL28A1, MICA, REG1A, CLEC3B, CCN6, AMIGO2, BTD, TMEM52B, C14orf93, FGL1, IGFBP7, SIRPA, ENSA, MANBA, F7, ICAM1, DLD, TMEM190, CHRDL1, TAFA1, BOC, F2, MFGE8, CXCL16, MIOX, GLCE, ARFIP2, MAN1B1, DEFA5, DCP1A, ACY1, NDUFS4, MMP10, CTRB1, FTL, EPO, SCUBE1, ITM2C, CACNA2D3, SPARCL1, SAA2, TNXB, PAICS, TNFRSF21, NELL2, LSAMP, ARSA, LY75, RPN1, B4GALT1, DNER, PLXNA1, CDH3, CLSTN1, TMEM132D, LTBP4, NCAM1, CD200R1, LGALS4, PRSS8, CDH17, LGALS3, ESM1, CCL15, CD14, TMEM132C, CLEC12A, RBL2, SQSTM1, HSPG2, GCG, IL1R2, NTN4, NEO1, RGS7, XRCC1, LPO, INHBA, TLL1, AGRP, EPHB4, PLA2G12B, CRYZL1, DTX1, APAF1, CLSTN2, IL17RD, PRIM1, PXDN, HS6ST3, IDS, GPNMB, SERPINA11, CST5, HAMP, WFDC2, BPIFB1, LRRC32, TREML2, CARHSP1, NPNT, C1orf56, ST3GAL2, NRP1, GNS, TXNDC15, CFI, CCL19, GOLM1, CES1, RAB27A, PIGR, TOR1AIP1, CLPSL1, NT5DC3, ACAN, FGFBP1, CRP, STC1, PENK, TCN1, ESRRA, CD48, CR1, NPTX1, PYY, PTPRS, INSL3, SEZ6L, C1QTNF1, PROS1, NLGN1, PRSS1, FUT3, ADSS1, MGAT4C, NEGR1, TNFAIP6, NOTCH3, SERPINA3, TREX2, FMOD, BMP1, HAVCR2, MMP2, TMCC3, KRT16, TMEM9, IL10RB, PCDHGC3, CPQ, ATP1B3, ART3, EGFLAM, ROBO1, APOM, BMP6, GP1BA, DGKB, PILRA, PEAR1, VAMP7, ASL, CNRIP1, LILRA4, IL31RA, PLTP, NEU1, TRIL, MRC2, B4GALT6, RAB31, SLC14A2, TP53I11, CD177, TPP1, G0S2, CD36, ADPGK, CD163, CCK, IFNAR1, LMAN1, IGFBP2, SIGLEC5, HP, CDHR1, FCGR2B, MGAT4B, ALDOB, PDCD1LG2, VWA1, LOC102724197, FBLN1, CYB5R1, NT5C3A, PIP, LAMTOR3, SERPINB13, COL6A3, HTRA1, INHBC, MATN2, KLK11, SCO2, F10, CD248, A1BG, OLR1, SHH, CYB561D1, CSF1R, ATP4B, FGG, NDUFAF8, SEMA3E, PTK7, NR4A1, NOTCH1, SVEP1, TFPI, PAM, UNC5D, CDH7, TWSG1, CFB, CYGB, PKD2, EFNA5, FBP1, GHR, NEFL, LAG3, CFP, KLK9, AGRN, FCGR3B, LILRB5, TIMP1, TNC, AMY2B, AIMP1, CNTNAP2, FAP, CKMT1A, FAM20B, SNRPF, LYVE1, LRP10, CHFR, BGN, NTRK2, S100A6, ENG, JPH1, POMGNT2, LILRA6, FCN3, PAPPA, IAPP, KEAP1, GHRH, CNTN1, CX3CL1, ALCAM, IL11RA, SELE, DEFB104A, ASAH2, CD200, OMD, DEFB1, WNT5A, PLAAT4, KLKB1, PCYOX1, FBXO3, CLPS, CTSS, IL20RA, GKN2, PPP1R14A, UNC5B, LGALS9, FAM234B, SERPINA10, COLEC12, MIA, OLFM2, LACRT, CTHRC1, MAT2B, XDH, RTF1, SCARF2, MST1, DUSP6, HMBS, MBL2, SAT2, MRC1, SDC3, HGFAC, NAALAD2, IGFBP1, FBLN5, C4BPA, PROC, IGSF8, DLK2, TNFRSF1B, SCG3, ADA2, NID1, UXS1, KIRREL2, SHBG, CDC42BPA, LRIT2, LEFTY2, CELA1, HHIP, IGFBP4, MUSK, MREG, IL2RB, SLC30A3, EFNB2, EDA, CDH5, CRTAC1, BTNL8, ICAM4, FAM3B, LGMN, OAF, APCS, OPCML, BPIFA2, SELP, CTSV, B4GALT2, SEMG1, SLITRK6, POFUT3, C6orf58, COMP, NPW, FGFR1, MET, PHEX, THBS3, HTN1, SMOC1, RNF8, MLN, PNLIP, SLIT2, SCARA5, DCUN1D1, DEFB136, PRND, ENPP6, LYG2, LEAP2, CTSF, HS6ST1, AMY2A, FREM2, SCGN, FCRL5, CHST12, LCT, LILRB3, ACAD8, ERBB3, SPAG11B, ROR1, NET1, PSMD7, SMIM10, WFIKKN2, S100P, TLR2, FGL2, FAM3D, LILRB4, CD274, DES, TMEM132A, IGDCC4, RHOB, DCUN1D5, PLXNB2

Column: 42003_2020_1575_MOESM4_ESM.xlsx-Supplementary_Data_11-Unnamed_3; 42003_2020_1575_MOESM4_ESM.xlsx-Supplementary_Data_13-Unnamed_5
Caption: We performed a meta-analysis of four iron-related biomarkers: ferritin (N = 246,**1**)  Supplementary Data
Genes (57): NAT2, DUOX2, HGFAC, TH, FUT6, WDR43, AXIN1, SLC40A1, F5, SLC11A2, TF, RP1L1, HFE, EGLN3, SERPINA1, WNT4, GLP2R, GCKR, ZNF500, ABO, VANGL1, FNBP4, RYK, B4GALT1, FN1, NOSIP, SLC24A1, IKZF1, ELL, SLC25A37, LRIG1, ZNF644, ASGR1, ERFE, MAFB, IL6R, RRBP1, LEPR, TFRC, FADS1, MTMR4, FUT2, IARS2, HAMP, MYB, TMPRSS6, MS4A7, NOD1, STAB1, VEGFA, RAB6B, FTL, HK1, OTOP3, TRIB1, TFR2, ABCA5

Column: 42003_2020_1575_MOESM4_ESM.xlsx-Supplementary_Data_12-Unnamed_2; 42003_2020_1575_MOESM4_ESM.xlsx-Supplementary_Data_14-Unnamed_5
Caption: We performed a meta-analysis of four iron-related biomarkers: ferritin (N = 246,**1**)  Supplementary Data
Genes (56): SLC25A37, EGLN3, SLC40A1, NAT2, RRBP1, FTL, AXIN1, NOSIP, FUT2, IKZF1, ABCA5, HAMP, SERPINA1, ELL, VANGL1, ERFE, MYB, VEGFA, FADS1, OTOP3, GLP2R, RP1L1, B4GALT1, HFE, IARS2, ZNF644, RYK, WDR43, RAB6B, DUOX2, SLC24A1, HGFAC, NOD1, LRIG1, TMPRSS6, TFR2, FN1, TFRC, ZNF500, HK1, TRIB1, TH, FUT6, ABO, MAFB, ASGR1, GCKR, WNT4, F5, TF, LEPR, STAB1, IL6R, MS4A7, MTMR4, FNBP4
